Paper: PMC9729304 (part 12 of 25)
Gene lists read by software from the paper's tables and supplementary files (Rummagene). Names were converted to human gene symbols, whatever the organism studied; row order is not kept.

Column: 41467_2022_35043_MOESM8_ESM.xlsx-SD_TGFBRi_cluster6-gene
Caption: cell expressing G2/M cell cycle phase markers (G2/Mhigh) or progenitor-like cells expressing alveolar markers (Elf**5**)  Supplementary Dataset 5
Genes (1470): AADAT, AASDHPPT, ABCA1, ABHD14B, ABHD2, ABRACL, ACAA2, ACACB, ACADS, ACAP2, ACLY, ACP3, ACP5, ACP6, ACRBP, ACSL1, ACSM3, ACTA2, ACTB, ACTG2, ACTN1, ACTR3, ADAMTS1, ADAMTS3, ADAMTS4, ADAMTS9, ADD1, ADGRG1, ADGRL2, ADI1, ADIPOR1, ADPGK, AEBP1, AGFG1, AGRN, AHNAK, AIG1, AK3, AKR7A2, ALAD, ALCAM, ALDH1A3, ALDH2, ALDH7A1, ALDOA, ALDOC, ALG5, ALPL, ALYREF, AMD1, AMDHD2, AMPD3, ANAPC13, ANAPC5, ANGPTL4, ANKRD11, ANKRD13C, ANKRD22, ANKRD50, ANO1, ANXA11, ANXA2, ANXA3, ANXA4, ANXA5, ANXA6, ANXA8, AP2M1, AP3S2, APH1B, API5, APOE, APP, APPL1, AQP5, AREG, ARF3, ARF4, ARF5, ARG1, ARHGAP21, ARHGAP5, ARHGAP8, ARL4A, ARL5B, ARPC1A, ARPC5L, ARRDC4, ASAH1, ATAT1, ATF3, ATOX1, ATP2B1, ATP5MC2, ATP6V0E1, ATP6V1B1, ATP6V1B2, ATP6V1F, ATP6V1G1, ATRN, ATXN10, AURKAIP1, AVPI1, AXL, AZIN1, B2M, B3GAT3, BAG3, BAIAP2L1, BAMBI, BASP1, BATF, BAZ1A, BBX, BCAM, BCHE, BCKDHB, BCL2L11, BCL3, BCO2, BECN1, BEX3, BGN, BHLHE40, BIRC2, BIRC3, BLOC1S1, BLTP3B, BLVRB, BMP7, BMPR1B, BNIP3L, BPGM, BRD1, BRIX1, BRK1, BRMS1, BSDC1, BSG, BSPRY, BST2, BTC, BTG2, BTG3, BTN1A1, BZW2, C1QBP, C1R, CABCOCO1, CACNA2D1, CACYBP, CALD1, CALM1, CALM3, CALML3, CALU, CAMK4, CAMTA1, CAPG, CAPN8, CARHSP1, CASP3, CAST, CAV1, CAV2, CAVIN1, CAVIN3, CBLC, CCDC107, CCDC50, CCDC88A, CCNG1, CCNG2, CCNL1, CCS, CCT2, CCT7, CD14, CD164L2, CD200, CD24, CD302, CD320, CD47, CD59, CD81, CD99, CDC37, CDC42EP3, CDC50B, CDH13, CDK17, CDK2AP1, CDK2AP2, CDKN1A, CDO1, CDR2, CDV3, CEBPB, CEBPD, CEMIP2, CENPL, CENPV, CEP85L, CETN2, CFAP20, CFI, CGGBP1, CHD7, CHI3L1, CHL1, CHMP2A, CHMP4C, CHURC1, CIAO2A, CIB1, CISD1, CITED1, CITED2, CKB, CKS1B, CKS2, CLCA1, CLCN3, CLDN3, CLDN4, CLDN7, CLDND1, CLINT1, CLSTN1, CLTA, CLU, CMC1, CMTM5, CMTM6, CMTM7, CMTM8, CNKSR1, CNN1, CNN3, CNP, CNPY2, COA3, COL12A1, COL14A1, COL16A1, COL17A1, COL18A1, COL4A1, COL4A2, COL4A5, COL5A2, COL7A1, COL9A2, COMMD1, COMT, COPS4, COPS9, COPZ1, COQ10B, COTL1, COX16, COX17, COX7C, COXFA4, CP, CPD, CPM, CPNE8, CRB3, CREB3L4, CREB5, CREBRF, CRELD1, CREM, CRIP1, CRIP2, CRIPT, CRISPLD2, CRYAB, CSN1S1, CSN2, CSN3, CSNK1D, CSRNP1, CSRP1, CSRP2, CST3, CST6, CSTB, CTBP2, CTNNAL1, CTNNBL1, CTNND2, CTPS1, CTSB, CTSC, CTSD, CTSE, CTSH, CTSL, CTSZ, CTTNBP2NL, CX3CL1, CXADR, CXCL1, CXCL14, CXCL16, CXCL2, CXCL3, CYB561D2, CYB5A, CYBA, CYC1, CYP24A1, DAAM1, DAB2, DAD1, DAG1, DAP3, DAPK1, DBI, DCLK1, DCTN3, DDB1, DDIT3, DDIT4, DDOST, DDT, DDX41, DDX5, DEK, DENND2C, DERA, DEXI, DHPS, DHRS4, DHRSX, DKK3, DLK2, DLL1, DNAJA1, DNAJB1, DNAJB11, DNAJB4, DNASE2, DNPH1, DPEP1, DPM2, DPP7, DPYSL3, DSC3, DSP, DST, DSTN, DTX3L, DUOX1, DUOXA1, DUSP1, DUSP10, DUSP14, DUSP22, DUSP5, DUSP6, DUSP7, DYNLL1, DYNLL2, DYNLRB1, DYNLT3, EBPL, ECHDC1, ECI1, EEF1G, EFHD2, EFNB2, EGFL8, EGR1, EHD1, EHD4, EHF, EID1, EIF2AK3, EIF2S2, EIF3D, EIF3H, EIF3K, EIF3M, EIF4A2, EIF4G2, ELF3, ELF5, EMP1, EMP2, ENAH, ENC1, ENDOU, ENO1, ENPP3, ENSA, EPAS1, EPB41L2, EPCAM, EPRS1, EPS15, EPSTI1, ERG28, ERGIC2, ERLEC1, ERP44, ESD, ETFB, ETHE1, ETS1, ETS2, ETV5, EVA1B, EVA1C, EVL, EXOSC5, EZR, F3, FABP3, FABP5, FADS1, FAM107B, FAM110A, FAM110C, FAM20C, FAM241B, FAM3A, FAM3C, FASN, FAT1, FBLN2, FBP2, FBXL22, FBXO11, FBXO30, FBXO32, FBXO6, FCGBP, FCGRT, FDFT1, FDPS, FDX2, FERMT1, FERMT2, FGD6, FGFRL1, FGG, FHOD3, FIS1, FJX1, FKBP4, FKBP9, FLNA, FMOD, FOS, FOSB, FOSL1, FOXC1, FOXN3, FOXP1, FRK, FRMD4B, FRMD6, FRMD8, FST, FSTL1, FUBP1, FUCA1, FUCA2, FURIN, FXYD3, FYN, G0S2, GABARAP, GABBR1, GADD45A, GADD45B, GADD45G, GADD45GIP1, GALNT18, GALNT2, GALNT7, GAPDH, GAS2L3, GAS6, GATA3, GATD3, GCC2, GCNT3, GCSH, GDF15, GFUS, GGCX, GGH, GHR, GJA1, GJB2, GK, GLMP, GLO1, GLRX, GLRX5, GLS, GLS2, GMFG, GMNN, GNAI2, GNB2, GNG10, GNG13, GNG5, GNL3, GNPNAT1, GOLIM4, GOLM2, GOT1, GP2, GPC1, GPC4, GPM6B, GPR108, GPSM3, GPX1, GPX8, GRB7, GRINA, GRN, GSK3B, GSN, GSTA4, GSTO1, GSTP1, GSTZ1, H2AZ2, H3-3A, H3-3B, H3-5, H4C2, HACD1, HACD2, HAS2, HBEGF, HBS1L, HDAC1, HDGFL3, HEPACAM2, HERPUD1, HES1, HID1, HIF1A, HIGD2A, HINT1, HINT2, HIVEP3, HK2, HM13, HMGB2, HMGCR, HMGCS1, HMGCS2, HMGN2, HMOX1, HNRNPA2B1, HNRNPD, HNRNPL, HNRNPU, HOMER2, HOPX, HPF1, HPGD, HS3ST1, HS6ST1, HSD11B1, HSP90AA1, HSP90AB1, HSP90B1, HSPA13, HSPA2, HSPA5, HSPA8, HSPB1, HSPD1, HSPE1, HSPH1, HTRA1, HYOU1, IAH1, ICA1, ICAM1, ID2, ID3, ID4, IDH2, IER3, IER5, IER5L, IFITM1, IFITM2, IFITM3, IFNGR1, IFRD1, IGF2BP2, IGFBP2, IGFBP4, IGFBP5, IGFBP7, IGSF3, IGSF8, IL17B, IL18, IL33, IL4R, IL6R, ILK, ING4, INSIG1, INTS6, IPO5, IQGAP2, IRF6, IRS2, IRX1, IRX3, IRX4, IRX5, ISCA1, ISG20, ITGA1, ITGA6, ITGA8, ITGB1, ITGB4, ITGB6, ITPR2, ITPRID2, IVD, IVNS1ABP, JAG2, JAK2, JAM3, JDP2, JTB, JUN, JUNB, JUND, KANK1, KCNN4, KCTD5, KDELR1, KDELR3, KDM5B, KIFC3, KIT, KITLG, KLF13, KLF4, KLHL21, KLHL29, KRT14, KRT15, KRT17, KRT18, KRT23, KRT5, KRT7, KRT8, KRTCAP2, KTN1, LAGE3, LALBA, LAMB1, LAMB3, LAMC1, LAMC2, LAMTOR1, LAMTOR2, LAMTOR4, LAMTOR5, LAPTM4B, LAYN, LBP, LCMT1, LCN2, LDHA, LDHB, LDLR, LEFTY1, LEPROTL1, LGALS1, LGALS3, LGALS7, LGALSL, LGMN, LHFPL6, LIMA1, LIX1L, LMAN2, LMNA, LMO1, LMO4, LMOD1, LPAR1, LPCAT3, LPIN2, LPL, LRBA, LRRC8C, LRRC8D, LRRFIP1, LSR, LTBP1, LTBP2, LTBP3, LTBP4, LUZP1, LY6E, LYAR, LYPD3, LYSMD2, MACC1, MACF1, MACROH2A1, MAD2L2, MAFB, MAGED2, MAGI1, MAN1A2, MAN2A1, MAN2B1, MAP1B, MAP1LC3B, MAP2K2, MAP4, MAPK13, MAPKAPK3, MAT2A, MATN2, MDFI, MDK, MDM2, ME1, MED29, MEF2A, MESD, MET, MFGE8, MGAT2, MGAT4B, MGP, MGST1, MGST2, MGST3, MIA, MICOS10, MICOS13, MIDEAS, MIEN1, MKI67, MLF1, MLPH, MME, MMP14, MMP2, MMP3, MOCS2, MPRIP, MPST, MPZL1, MPZL2, MRPL17, MRPL23, MRPL27, MRPL32, MRPL52, MRPL54, MRPL58, MRPS12, MRPS14, MRPS16, MRPS18A, MRPS18B, MRPS21, MRPS23, MRPS24, MRPS25, MRPS33, MSLN, MSMO1, MSRB2, MSRB3, MT-CO1, MT-CO3, MT-ND4L, MT2A, MTHFD2, MTSS1, MUC15, MUSTN1, MXD4, MYB, MYC, MYCBP2, MYG1, MYH11, MYL12B, MYL6, MYL9, MYLK, MYO10, NABP1, NABP2, NACA, NAMPT, NANS, NARS1, NASP, NAV2, NAXD, NCK1, NCOA1, NCOA7, NDEL1, NDFIP2, NDRG1, NDRG2, NDUFA13, NDUFA6, NDUFA7, NDUFB7, NDUFC2, NDUFS2, NECAP2, NECTIN1, NECTIN2, NEDD4, NEDD4L, NEDD8, NEDD9, NENF, NET1, NEURL3, NEXMIF, NEXN, NFE2L2, NFIB, NFKB1, NFKBIA, NFS1, NIBAN1, NIBAN2, NIPSNAP3B, NIT1, NME1, NME2, NME3, NNAT, NOCT, NOP16, NOTCH2, NPC1, NPC2, NPTN, NPW, NR1I4, NR4A1, NR4A2, NRBP1, NRG1, NRIP1, NRTN, NT5E, NTAN1, NTRK3, NUCLEOLIN, NUDT14, NUDT2, NUDT4, NUDT8, OAF, OASL, OAT, OGFRL1, OGT, OLA1, OLAH, OLFML2A, ORAI1, ORMDL2, OSMR, OTOS, OXA1L, P2RX4, PABPC1, PABPN1, PAIP2, PAK1, PALM2AKAP2, PAM16, PAPSS1, PARD3B, PARD6G, PARK7, PARP9, PARVA, PCCB, PCK2, PCNA, PCP4, PDAP1, PDCD4, PDE4B, PDGFA, PDGFC, PDHA1, PDIA3, PDK4, PDLIM3, PDLIM4, PDLIM5, PDLIM7, PDPN, PEBP1, PELO, PERP, PFDN1, PFDN5, PFKP, PGAM1, PGLS, PGPEP1, PGR, PGRMC1, PGRMC2, PHB1, PHGDH, PHLDA1, PHLDA3, PICALM, PIGP, PIGT, PIGX, PIK3C2A, PIK3CA, PIK3R1, PIR, PKP4, PLA2G12A, PLAAT3, PLAGL1, PLAT, PLAU, PLAUR, PLBD2, PLCB1, PLEK2, PLEKHB1, PLEKHH3, PLEKHJ1, PLET1, PLG, PLIN2, PLK2, PLK3, PLOD1, PLPP1, PLPP3, PLS3, PLSCR1, PLTP, PLXDC2, PMEPA1, PMP22, PMPCB, PMVK, PNISR, PNP, PNRC1, PODXL, POLR1D, POLR1F, POLR1G, POLR2E, POLR2J, POP5, POR, POSTN, PPARD, PPFIA1, PPFIBP1, PPIC, PPIF, PPIL1, PPL, PPM1L, PPP1CA, PPP1CB, PPP1R12A, PPP1R12C, PPP1R14A, PPP1R14B, PPP1R15A, PPP1R1A, PPP1R1B, PPP3CA, PPP4R2, PRAG1, PRDX1, PRDX2, PRDX3, PRDX4, PRDX5, PRDX6, PRELP, PREX2, PRKAB1, PRKCSH, PRLR, PRNP, PROCR, PROM1, PROS1, PRP4K, PRPF38B, PRR27, PRR7, PRSS22, PRXL2B, PSAP, PSENEN, PSMA4, PSMA5, PSMB3, PSMB5, PSMB9, PSMD8, PSME1, PSME2, PSMG4, PTBP1, PTGDS, PTGES, PTMS, PTN, PTP4A1, PTPN1, PTPRZ1, PTS, PUM1, PWWP2A, PXDC1, PXN, QSOX1, RAB11A, RAB17, RAB21, RAB25, RAB32, RAB3D, RAB7B, RAB8B, RABAC1, RAC1, RACK1, RAP1A, RAP2C, RARRES1, RASA1, RASAL2, RASL10A, RASL11A, RASSF1, RASSF3, RASSF4, RASSF8, RB1, RBBP6, RBP1, RBP7, RBPMS, RBX1, RCAN1, RCN1, RDH11, REEP5, RELN, REM2, RER1, RFLNB, RGS2, RHOB, RHOC, RHOJ, RHOQ, RHOV, RIN2, RIOK3, RIPK4, RNASET2, RND3, RNF10, RNF144B, RNF7, RNPEP, ROCK1, ROCK2, RPL12, RPL13A, RPL15, RPL18, RPL18A, RPL22L1, RPL23, RPL24, RPL27, RPL27A, RPL29, RPL31, RPL36AL, RPL41, RPL5, RPL6, RPLP1, RPN2, RPP21, RPS16, RPS19BP1, RPS24, RPS27L, RPS3, RPS5, RPS6KA1, RRAGA, RRAS, RRS1, RSPH9, RSPO1, RSPO3, RSRP1, RTN1, RTRAF, RUNX1, RYBP, S100A10, S100A11, S100A6, SAMD4A, SARAF, SBSN, SCARA3, SCARB1, SCARB2, SCD5, SCG5, SCHIP1, SCNN1A, SCPEP1, SDC1, SDC2, SDC4, SDF2, SDF2L1, SDF4, SDHAF1, SEC61B, SECISBP2L, SELENOF, SELENOH, SELENOK, SELENOS, SEM1, SEMA5A, SERF2, SERINC2, SERINC5, SERPINB5, SERPINB9, SERPINE1, SERPINH1, SERTAD1, SERTAD2, SERTAD4, SESN2, SESTD1, SF3B5, SFR1, SFRP1, SGCG, SH2D4A, SH3GLB1, SH3GLB2, SHISA5, SHISA8, SHROOM3, SIAH2, SIGMAR1, SIRT5, SIVA1, SKP1, SLC12A2, SLC16A1, SLC1A5, SLC20A1, SLC25A17, SLC25A39, SLC25A4, SLC2A1, SLC30A4, SLC31A1, SLC34A2, SLC35E4, SLC38A2, SLC39A14, SLC39A6, SLC3A2, SLC41A1, SLC44A1, SLC44A4, SLC66A2, SLC6A14, SLC7A11, SLC7A5, SLCO3A1, SMAGP, SMARCA2, SMARCA4, SMARCA5, SMARCD2, SMC2, SMC3, SMC4, SMIM14, SMIM22, SMIM26, SMIM3, SMIM31, SMS, SMTN, SNAI2, SNCG, SND1, SNORC, SNX18, SNX24, SOCS1, SOCS5, SOD2, SOWAHC, SOX10, SOX15, SOX9, SPAG9, SPARC, SPCS1, SPCS2, SPDEF, SPHK1, SPINK8, SPINT1, SPINT2, SPRY1, SPTLC1, SPTSSA, SQSTM1, SRA1, SREBF1, SRF, SRP14, SRPRA, SRSF7, SS18L2, SSBP3, SSR2, SSR4, ST13, ST14, ST3GAL1, ST3GAL4, ST6GAL1, STARD10, STARD3, STAT3, STC2, STEAP4, STIM1, STK40, STRBP, STX16, SUCO, SUGT1, SULF2, SUMO1, SUPT4H1, SUPT6H, SVIL, SYF2, SYNCRIP, SYS1, SYTL2, TACC1, TACSTD2, TAF10, TAF3, TAGLN, TAGLN2, TALDO1, TANK, TARS1, TAX1BP1, TBCA, TCF7L2, TEAD2, TECR, TES, TF, TFAP2B, TFAP2C, TGFB1I1, TGFB2, TGFB3, TGFBR3, TGM2, THBS1, THRSP, TIFA, TIMM10B, TIMM13, TIMM8B, TIMP1, TIMP3, TINAGL1, TIPARP, TJP1, TKT, TLE4, TLN1, TLN2, TM4SF1, TMBIM4, TMBIM6, TMCC3, TMED10, TMED3, TMED4, TMED9, TMEM14A, TMEM150C, TMEM160, TMEM176A, TMEM179B, TMEM183A, TMEM205, TMEM208, TMEM222, TMEM223, TMEM38B, TMEM47, TMEM50A, TMEM51, TMEM63B, TMEM98, TMOD3, TMPRSS4, TMPRSS6, TMSB10, TMSB4X, TNFAIP8, TNFRSF11A, TNFRSF1A, TNFRSF21, TNFSF10, TNS3, TOMM7, TOP1, TOR1AIP1, TOR1AIP2, TP53INP2, TPD52L1, TPH1, TPM1, TPM2, TPPP3, TRAF3IP2, TRAF4, TRAPPC6A, TRIB1, TRIB3, TRIM29, TRMT112, TSC22D1, TSC22D2, TSPAN1, TSPAN12, TSPAN13, TSPAN2, TSPO, TST, TTC7A, TTC9, TUBA1A, TUBA1B, TUBA4A, TUBB, TUBB2A, TUBB4B, TUBB6, TUSC3, TXNDC15, TXNDC17, TXNIP, TXNRD1, U2AF1, UAP1, UBASH3B, UBE2L3, UBE2Q2, UBE2S, UBL5, UBXN4, UCP2, UFC1, UFM1, UGDH, UGGT1, UGT1A1, UPF3B, UPK1B, UQCC3, UQCR10, UQCR11, UQCRFS1, UQCRH, USP16, USP54, VAPA, VCAN, VDAC1, VDR, VEGFA, VILL, VIM, VMP1, VPS13C, VWA1, WDR1, WDR43, WEE1, WFDC2, WIPF1, WNT4, WNT5B, WSB1, WWTR1, XDH, YBX3, YES1, YIPF1, YIPF4, YWHAE, YWHAQ, ZBED3, ZBTB20, ZDHHC18, ZFAND2A, ZFAND5, ZFP36L1, ZFP36L2, ZFP91

Column: 41467_2022_35043_MOESM8_ESM.xlsx-SD_TGFBRi_cluster7-gene
Caption: cell expressing G2/M cell cycle phase markers (G2/Mhigh) or progenitor-like cells expressing alveolar markers (Elf**5**)  Supplementary Dataset 5
Genes (1685): AADAT, AASDHPPT, ABCA1, ABCB10, ABHD14B, ABHD17B, ABHD17C, ABHD2, ABRACL, ACAA2, ACACB, ACADS, ACER2, ACP3, ACP5, ACP6, ACRBP, ACSL1, ACSL4, ACSM3, ACTA2, ACTG1, ACTG2, ACTN1, ACTN4, ACTR2, ACTR3, ADAMTS1, ADAMTS3, ADAMTS4, ADAMTS9, ADD1, ADGRG1, ADGRL2, ADI1, ADPGK, ADSS2, AEBP1, AGA, AGFG1, AGPAT1, AGTRAP, AHNAK, AHSA1, AIG1, AK3, AK6, AKR7A2, ALAD, ALCAM, ALDH2, ALDH7A1, ALDH9A1, ALDOA, ALDOC, ALG5, ALPL, AMD1, AMDHD2, AMPD3, ANAPC13, ANGPTL4, ANKRD11, ANKRD13C, ANKRD22, ANO1, ANXA1, ANXA11, ANXA2, ANXA4, ANXA5, ANXA6, ANXA8, AP1S1, AP2S1, AP3S2, APEX1, APH1A, APH1B, API5, APOE, APP, AQP5, AR, AREG, ARF4, ARF6, ARFIP2, ARG1, ARHGAP21, ARHGAP5, ARHGAP8, ARHGAP9, ARL4A, ARL5B, ARPC5, ARRDC4, ASAH1, ASMTL, ASXL1, ATAD1, ATF3, ATG101, ATG3, ATP2B1, ATP2B4, ATP5F1E, ATP5MC2, ATP5MC3, ATP5MG, ATP6V1B1, ATP6V1F, ATRN, ATXN10, ATXN7L3B, AURKAIP1, AVPI1, AXL, AZIN1, B2M, B3GAT3, B4GALT5, BAIAP2L1, BAMBI, BARX2, BATF, BAX, BAZ1A, BAZ1B, BCAM, BCHE, BCKDHA, BCKDHB, BCKDK, BCL10, BCL2L11, BCO2, BECN1, BEX3, BGN, BHLHE40, BIK, BIRC2, BIRC3, BLOC1S1, BLTP3B, BLVRB, BNIP3L, BNIPL, BOLA1, BPGM, BRIX1, BRK1, BRMS1, BSG, BSPRY, BST2, BTAF1, BTBD10, BTC, BTG1, BTG2, BTN1A1, BZW1, BZW2, C1QBP, C1R, CABCOCO1, CACNA2D1, CACYBP, CALD1, CALM1, CALM2, CALM3, CALML3, CALU, CAMK4, CAP1, CAPG, CAPN8, CAPZA2, CAPZB, CARHSP1, CASK, CASP7, CAST, CAV1, CAVIN1, CAVIN3, CBLC, CCDC107, CCDC125, CCDC50, CCDC88A, CCN1, CCND1, CCNG1, CCNH, CCPG1, CCS, CCT2, CCT7, CCT8, CD14, CD164L2, CD200, CD24, CD274, CD302, CD320, CD47, CD59, CD63, CD81, CD9, CD99, CDC37, CDC42EP3, CDC50B, CDCA4, CDCP1, CDH1, CDH13, CDK17, CDK2AP1, CDK2AP2, CDKN1A, CDO1, CDR2, CDV3, CEBPB, CEMIP2, CENPL, CENPV, CEP85L, CETN2, CFAP298, CFH, CFI, CFL1, CGGBP1, CHAC1, CHD1, CHD3, CHD6, CHD7, CHI3L1, CHIC2, CHKA, CHL1, CHMP2A, CHMP4C, CHMP5, CHURC1, CIAO2A, CIB1, CIRSR, CISD1, CISD2, CISD3, CITED1, CKB, CKS1B, CKS2, CLCA1, CLCN3, CLDN4, CLDN7, CLDN8, CLDND1, CLIC1, CLINT1, CLNS1A, CLPP, CLTA, CLTC, CLU, CMC1, CMTM5, CMTM6, CMTM7, CMTM8, CNKSR1, CNN1, CNN3, CNPY2, COA3, COASY, COL12A1, COL14A1, COL16A1, COL17A1, COL18A1, COL4A1, COL4A2, COL4A5, COL5A2, COL7A1, COL9A2, COMMD1, COMMD3, COMMD7, COMT, COPS4, COPS5, COPS6, COPS7A, COPS9, COPZ1, COQ10B, COTL1, COX16, COX17, COX6A1, COX6C, CP, CPM, CPNE8, CPT1A, CRABP2, CRB3, CREB3L4, CREB5, CRELD1, CREM, CRIP1, CRIP2, CRIPT, CRISPLD2, CRYAB, CSN1S1, CSN2, CSN3, CSRNP1, CSRP1, CST3, CST6, CSTB, CTDP1, CTNNAL1, CTNNBL1, CTPS1, CTSA, CTSB, CTSC, CTSD, CTSE, CTSL, CTSZ, CTTNBP2NL, CUL3, CWC25, CX3CL1, CXADR, CXCL1, CXCL14, CXCL16, CXCL2, CXCL3, CYB561, CYB561D2, CYB5A, CYBA, CYCS, CYP24A1, DAAM1, DAB2, DAD1, DAG1, DAP3, DAPK1, DAPK3, DBI, DBNL, DBP, DCLK1, DCLRE1A, DCTN2, DCTN3, DCTPP1, DDIT4, DDOST, DDT, DDX39A, DDX39B, DDX41, DDX5, DEK, DENND2C, DERA, DESI2, DEXI, DHPS, DHRS3, DHRS4, DHRS7, DHRSX, DIP2C, DLK2, DLL1, DNAJA1, DNAJA2, DNAJB1, DNAJB9, DNAJC21, DNASE2, DNPEP, DNPH1, DOT1L, DPEP1, DPH1, DPM2, DPY30, DPYSL3, DSC3, DSP, DST, DSTN, DTX3L, DUOXA1, DUSP1, DUSP14, DUSP22, DUSP5, DUSP6, DUSP7, DUSP8, DYNLL1, DYNLRB1, DYNLT3, EAPP, ECHDC1, ECI1, EFHD2, EFNB2, EGFL8, EGLN2, EGR1, EHD1, EHD4, EHF, EHMT2, EID1, EIF1, EIF2B2, EIF2B3, EIF2S2, EIF3A, EIF3D, EIF3M, EIF4A1, EIF4A2, EIF4E, EIF4G2, EIF6, ELF1, ELF3, ELF5, ELL, ELMO3, EML2, EMP1, EMP2, ENC1, ENDOU, ENO1, ENPP3, EPAS1, EPB41L2, EPDR1, EPHA2, EPRS1, EPS15, EPSTI1, ERAP1, ERBB2, ERG28, ERGIC2, ERGIC3, ERLEC1, ERP44, ERRFI1, ESD, ETF1, ETFB, ETS1, ETS2, ETV5, EVA1B, EVA1C, EVL, EVPL, EXOSC4, EXOSC5, EZR, F3, FAAP20, FABP3, FABP5, FADS1, FAM107B, FAM110A, FAM20C, FAM241B, FAM32A, FAM3A, FAM3C, FAR1, FARSA, FAT1, FBLIM1, FBLN2, FBP2, FBXL22, FBXO11, FBXO30, FBXO32, FBXO6, FBXW4, FCGBP, FCGRT, FDFT1, FDPS, FDX2, FERMT1, FERMT2, FGD6, FGFRL1, FGG, FHL3, FHOD3, FIBP, FJX1, FKBP4, FKBP8, FKBP9, FLNA, FLOT1, FMOD, FNBP1L, FOS, FOSB, FOSL1, FOXN3, FOXP1, FRK, FRMD4B, FRMD6, FRMD8, FST, FSTL1, FTH1, FUBP1, FUCA1, FUCA2, FURIN, FUT1, FUT8, FXYD3, FYN, G0S2, GABBR1, GADD45A, GADD45G, GADD45GIP1, GALNT11, GALNT18, GALNT2, GALNT7, GAPDH, GAS6, GATA3, GATD3, GCC2, GCDH, GCSH, GDF15, GEM, GFUS, GGCX, GGH, GGNBP2, GHR, GJA1, GJB2, GK, GKAP1, GLG1, GLMP, GLO1, GLOD4, GLRX, GLRX2, GLS, GLS2, GLYR1, GMFG, GMNN, GMPPA, GNAI2, GNB2, GNG13, GNL3, GNPNAT1, GOLGB1, GOLIM4, GOLM2, GOLPH3, GOT1, GP2, GPATCH4, GPC1, GPC4, GPM6B, GPR108, GPSM3, GPX1, GPX2, GPX8, GRB2, GRN, GRPEL2, GSN, GSTA4, GSTO1, GSTP1, GSTT2, GSTZ1, GTF2F2, GTF3C1, H2AZ2, H3-3A, H3-3B, H3-5, H4C2, HACD1, HACD2, HAGH, HAS2, HBEGF, HBS1L, HDAC1, HDGFL3, HDLBP, HEPACAM2, HERPUD1, HES1, HES6, HEXA, HEXIM1, HID1, HIF1A, HIGD2A, HINT1, HINT2, HIVEP2, HIVEP3, HK2, HM13, HMG20B, HMGB2, HMGCS1, HMGCS2, HMGN2, HMGN3, HMOX1, HNRNPD, HNRNPL, HOMER2, HOPX, HPF1, HPGD, HS3ST1, HS6ST1, HSD11B1, HSP90AA1, HSP90AB1, HSP90B1, HSPA13, HSPA1B, HSPA4, HSPA8, HSPB1, HSPE1, HSPH1, HTATIP2, HTRA1, IAH1, ICA1, ID3, ID4, IDH2, IER5, IFITM1, IFITM3, IFNGR1, IFRD1, IFT43, IGFBP2, IGFBP4, IGFBP5, IGFBP7, IGSF3, IGSF8, IL17B, IL18, IL33, IL4R, IL6R, ILK, IMP3, ING1, ING4, INHBB, INO80, INSIG1, IPO5, IQGAP1, IQGAP2, IRF1, IRF2BP2, IRF3, IRF6, IRS2, IRX4, ISCA1, ISCU, ISG20, ISYNA1, ITGA1, ITGA6, ITGA8, ITGB1, ITGB6, ITM2C, ITPA, ITPKC, ITPR2, ITPRID2, IVD, JAG2, JAK2, JAM3, JDP2, JMJD1C, JUN, JUNB, JUND, KANK1, KCMF1, KCNN4, KCTD14, KDELR1, KDELR3, KDM5B, KIF1B, KIT, KITLG, KLF13, KLF4, KLF5, KLHL21, KLHL22, KLHL29, KMT2E, KPNA1, KPNB1, KRAS, KRCC1, KRT14, KRT15, KRT17, KRT18, KRT23, KRT5, KRT7, KRT8, KTN1, KXD1, LALBA, LAMB1, LAMB3, LAMC2, LAMTOR1, LAMTOR2, LAMTOR4, LAMTOR5, LAYN, LBP, LCMT1, LCN2, LCP1, LDHA, LDHB, LEFTY1, LEPROTL1, LGALS1, LGALS3, LGALS7, LGALSL, LGMN, LHFPL6, LIMA1, LITAF, LMAN2, LMNA, LMO1, LMO4, LMOD1, LPAR1, LPAR6, LPIN2, LPL, LRRC59, LRRC8C, LRRC8D, LSM7, LTBP2, LTBP4, LUZP1, LY6E, LYPD3, MACF1, MACROH2A1, MAD2L2, MAFB, MAFF, MAFG, MAGED2, MAGI1, MAN1A2, MAN2A1, MAN2B1, MAP1B, MAP1LC3A, MAP2K2, MAP4, MAP4K4, MAP7D1, MAPK13, MAPKAPK2, MAPKAPK3, MAPRE1, MARCKS, MBNL2, MCF2L, MDFIC, MDK, MDM2, ME1, MEA1, MED29, MED31, MEF2A, MESD, MET, MFAP3L, MFGE8, MGAT2, MGAT4B, MGP, MGST1, MGST2, MGST3, MIA, MICOS10, MIEN1, MINDY1, MKI67, MKKS, MKNK2, MLF1, MLF2, MLPH, MLYCD, MME, MMP14, MMP2, MMP3, MOB4, MORF4L2, MPRIP, MPST, MPV17L2, MPZL1, MPZL2, MRPL15, MRPL16, MRPL17, MRPL20, MRPL23, MRPL24, MRPL27, MRPL32, MRPL34, MRPL52, MRPL54, MRPL57, MRPL58, MRPS12, MRPS14, MRPS16, MRPS18A, MRPS21, MRPS23, MRPS24, MRPS25, MRPS28, MRPS33, MRPS35, MSLN, MSMO1, MSN, MSRB2, MSRB3, MT-CO1, MT-CO3, MT-ND5, MT2A, MTFR1L, MTHFD2, MTSS1, MUC15, MUSTN1, MYADM, MYB, MYC, MYCBP2, MYG1, MYH11, MYL12A, MYL6, MYL9, MYLK, MYO10, N4BP1, NAA15, NAA25, NABP1, NABP2, NAGA, NAMPT, NANS, NARS1, NASP, NAT9, NAV2, NAXD, NCEH1, NCOA1, NCOA7, NDFIP2, NDRG1, NDRG2, NDUFA11, NDUFA5, NDUFA6, NDUFB8, NDUFB9, NDUFS2, NDUFS3, NDUFV3, NECAP2, NECTIN1, NEDD4, NEDD4L, NEDD8, NEDD9, NET1, NEXMIF, NEXN, NFE2L2, NFIB, NFKB1, NFKB2, NFKBIA, NFKBIZ, NFS1, NFU1, NHSL1, NIBAN1, NIFK, NINJ1, NIPSNAP1, NIPSNAP2, NIPSNAP3B, NIT1, NNAT, NOCT, NOL7, NOLC1, NOP16, NOTCH2, NPC2, NPTN, NPW, NR1I4, NR2F6, NR4A1, NR4A2, NRBP1, NRG1, NRIP1, NRP1, NRTN, NT5E, NTAN1, NTM, NTPCR, NTRK3, NUCLEOLIN, NUDT14, NUDT2, NUDT4, NUDT8, NUMA1, OAF, OASL, OAT, ODC1, OGFRL1, OGT, OLA1, OLAH, OLFML2A, ORMDL2, OSER1, OSMR, OTOS, OXA1L, P2RX4, PABPC1, PABPN1, PAFAH1B1, PAICS, PAIP2, PAK1, PALM2AKAP2, PAM16, PAQR5, PARD6B, PARD6G, PARK7, PARP14, PATZ1, PAWR, PBX2, PCCB, PCK2, PCNA, PCP4, PDAP1, PDCD10, PDE4B, PDGFA, PDGFC, PDHA1, PDIA3, PDIA6, PDK4, PDLIM2, PDLIM3, PDLIM4, PDLIM5, PDLIM7, PDP2, PDPN, PDZK1IP1, PEBP1, PELO, PERP, PFDN5, PFKP, PGAM1, PGAP3, PGLS, PGPEP1, PGR, PGRMC1, PHB1, PHF14, PHGDH, PHLDA1, PHLDA3, PICALM, PIGP, PIGT, PIGX, PIK3IP1, PIM3, PIR, PKN2, PKP4, PLA2G12A, PLAAT3, PLAGL1, PLAT, PLAUR, PLCB1, PLD3, PLEC, PLEK2, PLEKHB1, PLEKHH3, PLEKHJ1, PLET1, PLG, PLIN2, PLK2, PLOD1, PLP2, PLPP1, PLPP2, PLPP3, PLS3, PLSCR1, PLTP, PLXDC2, PMEPA1, PMP22, PMPCB, PMVK, PNISR, PNP, PNRC1, PNRC2, PODXL, POGLUT3, POLG2, POLR1F, POLR1G, POLR2E, POLR2G, POLR2J, POLR3GL, PON2, POP5, POR, POSTN, PPARD, PPFIBP1, PPIC, PPIF, PPIL1, PPIL4, PPL, PPP1CA, PPP1CB, PPP1R10, PPP1R12A, PPP1R12C, PPP1R14A, PPP1R1A, PPP1R1B, PPP1R2, PPP2CB, PPP3CA, PPT2, PRAG1, PRC1, PRDX1, PRDX2, PRDX3, PRDX4, PRDX6, PRELID1, PRELP, PREX2, PRKAB1, PRKCD, PRKCSH, PRLR, PRNP, PROCR, PROM1, PRP4K, PRPSAP1, PRR27, PRR7, PRXL2B, PSAP, PSENEN, PSMA4, PSMA6, PSMB10, PSMB5, PSMB9, PSMD1, PSMD4, PSMD8, PSME1, PSME2, PSMG3, PSMG4, PTBP1, PTEN, PTGDS, PTGES, PTGES3L, PTMS, PTN, PTP4A1, PTPRZ1, PTS, PUM1, PVR, PXDC1, PXN, PYCR2, QSOX1, RAB17, RAB18, RAB1A, RAB20, RAB21, RAB25, RAB2A, RAB32, RAB3D, RAB4B, RAB5IF, RAB6A, RAB7B, RAB8B, RABAC1, RABGEF1, RAN, RANGAP1, RAP2C, RARRES1, RASAL2, RASD1, RASD2, RASL10A, RASL11A, RASSF4, RASSF8, RBCK1, RBM26, RBP1, RBP7, RBPMS, RBX1, RCAN1, RCN1, RDH11, REEP5, RELL1, RELN, REM2, RER1, REV3L, RFLNB, RGL3, RHEB, RHOB, RHOC, RHOJ, RHOQ, RHOV, RILPL2, RIN2, RING1, RIPK1, RNASEH2A, RNASET2, RND1, RND3, RNF10, RNF126, RNF19A, RNF5, RNF7, RNPEP, ROCK1, ROCK2, ROGDI, RPL12, RPL18, RPL22L1, RPL41, RPL7, RPP21, RPP40, RPRM, RPS19BP1, RPS6KA1, RRAGA, RRAS, RRS1, RSPH9, RSPO1, RSPO3, RSRC2, RSRP1, RTN1, RTN4, RTRAF, RUNX1, RYBP, S100A10, S100A11, S100A16, S100A6, S100B, SACK1F, SACK1H, SAE1, SAMD4A, SAT1, SBSN, SCAND1, SCAP, SCARA3, SCARB1, SCARB2, SCARF2, SCD5, SCG5, SCHIP1, SCNN1A, SCPEP1, SDC1, SDC2, SDC4, SDCBP, SDF2, SDF4, SDHAF2, SEC61B, SEC63, SECISBP2L, SELENOS, SEMA5A, SERINC2, SERINC5, SERPINB5, SERPINB9, SERPINE1, SERTAD1, SERTAD2, SERTAD4, SESN2, SESTD1, SFR1, SFRP1, SFXN3, SGCG, SH3GLB1, SH3GLB2, SH3YL1, SHISA8, SHROOM3, SIAH2, SIDT1, SIGMAR1, SINHCAF, SIRT5, SKIC8, SKIL, SKP1, SLC12A2, SLC16A1, SLC1A1, SLC1A5, SLC20A1, SLC25A17, SLC25A25, SLC25A39, SLC25A4, SLC25A5, SLC2A1, SLC30A4, SLC34A2, SLC35E4, SLC39A14, SLC39A6, SLC3A2, SLC41A1, SLC44A1, SLC44A4, SLC66A2, SLC6A14, SLC7A1, SLC7A11, SLC7A2, SLC7A5, SLCO3A1, SMAGP, SMARCA2, SMARCA4, SMARCA5, SMARCD2, SMC2, SMG6, SMIM14, SMIM22, SMIM26, SMIM3, SMIM31, SMS, SMTN, SNAI2, SNAPIN, SNCG, SND1, SNF8, SNORC, SNRNP70, SNX18, SNX2, SNX24, SOCS1, SOCS3, SOCS5, SOD2, SOWAHC, SOX10, SOX15, SOX9, SPAG9, SPARC, SPCS1, SPCS2, SPDEF, SPEF2, SPG21, SPHK1, SPINK8, SPINT1, SPRY1, SPTSSA, SPTSSB, SRA1, SREBF1, SRP14, SRPRA, SRSF3, SRSF9, SSR2, SSR4, SSU72, ST13, ST14, ST3GAL1, ST3GAL4, ST6GAL1, ST6GALNAC2, STAP2, STARD10, STARD3, STAT3, STC2, STEAP4, STIM1, STK16, STK40, STMN1, STOML2, STRAP, STRBP, STRN3, STUB1, STX16, SUB1, SUCO, SUGT1, SULF2, SUMO1, SUPT4H1, SVIL, SYF2, SYNCRIP, SYNM, SYS1, SYTL2, TACC1, TACSTD2, TAF10, TAF3, TAF7, TAGLN, TALDO1, TANC1, TANK, TARS1, TAX1BP1, TBX3, TCF7L2, TCP11L2, TEAD2, TECR, TEN1, TES, TF, TFAM, TFAP2B, TFAP2C, TGFB1I1, TGFB2, TGFB3, TGFBR3, TGIF1, TGM2, THBS1, THRSP, TIFA, TIMM10B, TIMM13, TIMM17A, TIMM8B, TIMMDC1, TIMP1, TIMP2, TIMP3, TINAGL1, TIPARP, TJP1, TJP2, TKT, TLCD4, TLE2, TLE3, TLE4, TLN1, TLN2, TM4SF1, TMBIM4, TMCC3, TMED1, TMED3, TMED4, TMED5, TMED9, TMEM123, TMEM132A, TMEM14A, TMEM150C, TMEM160, TMEM165, TMEM176A, TMEM179B, TMEM205, TMEM208, TMEM216, TMEM223, TMEM42, TMEM47, TMEM50A, TMEM51, TMEM54, TMEM59, TMEM63A, TMEM63B, TMEM98, TMPRSS4, TMPRSS6, TMSB10, TMSB4X, TNFRSF11A, TNFRSF12A, TNFRSF1A, TNFRSF21, TNFSF10, TNS3, TOB1, TOMM20, TOP1, TOR1AIP1, TOR1AIP2, TPBG, TPD52L1, TPH1, TPM1, TPM2, TPM3, TPM4, TPPP3, TRA2A, TRAF3IP2, TRAM1, TRAPPC3, TRAPPC6A, TRIB1, TRIB3, TRIM2, TRIM29, TRMT112, TRMT6, TRPS1, TSC22D1, TSC22D2, TSC22D3, TSG101, TSLIG1, TSPAN1, TSPAN12, TSPAN13, TSPAN2, TSPO, TSPYL1, TST, TUBA1A, TUBA1B, TUBA1C, TUBB, TUBB2A, TUBB4B, TUBB6, TUSC3, TWF1, TXNDC15, TXNDC17, TXNIP, TXNRD1, U2AF1, UAP1, UBASH3B, UBC, UBE2D3, UBE2G1, UBE2H, UBE2Q1, UBE2S, UBR5, UCP2, UGDH, UGGT1, UGT1A1, UPF3B, UPK1B, UQCC3, UQCR10, UQCRH, USP16, USP54, VAPA, VAV3, VBP1, VCAN, VCL, VDAC1, VDR, VILL, VIM, VPS13C, VPS28, VRK3, VWA1, WDR1, WDR18, WDR26, WDR43, WFDC2, WIPF1, WNK4, WNT4, WNT5B, WSB1, WWTR1, XBP1, XDH, XPNPEP1, YBX1, YBX3, YEATS4, YES1, YIPF1, YIPF2, YTHDC1, YWHAE, YWHAH, YWHAZ, ZC3H12A, ZCCHC7, ZFAND5, ZFP36, ZFP36L2, ZFP91, ZMIZ1, ZNF292, ZNHIT6, ZPR1, ZWINT, ZYX

Column: 41467_2022_35043_MOESM8_ESM.xlsx-SD_TGFBRi_cluster8-gene
Caption: cell expressing G2/M cell cycle phase markers (G2/Mhigh) or progenitor-like cells expressing alveolar markers (Elf**5**)  Supplementary Dataset 5
Genes (706): AADAT, ABRACL, ACLY, ACP6, ACRBP, ACSM3, ACTA2, ACTG2, ACTN1, ACTN4, ACTR3, ADAMTS1, ADAMTS4, ADAMTS9, ADGRG1, ADGRL2, ADSS2, AEBP1, AKR1B1, AKR7A2, ALCAM, ALDH2, ALDH7A1, ALDOA, ALPL, AMD1, ANGPTL4, ANKRD11, ANO1, ANXA1, ANXA4, ANXA5, ANXA6, APH1B, APOE, APP, AQP5, AREG, ARF3, ARG2, ARPC1B, ATF3, ATP1B3, ATP2B1, ATP5F1E, ATP5MG, AVPI1, AXL, AZIN1, B2M, BAIAP2L1, BAMBI, BASP1, BAZ1A, BCAM, BCHE, BCL7C, BCO2, BGN, BIRC2, BMP7, BPGM, BSG, BSPRY, BST2, BTG2, C1R, CABCOCO1, CACNA2D1, CACYBP, CALD1, CALM1, CALM2, CALML3, CALU, CAMK4, CAPG, CAPZB, CARHSP1, CAV1, CAV2, CAVIN1, CAVIN3, CCDC107, CCDC50, CCDC88A, CCN1, CCND1, CD164, CD164L2, CD200, CD24, CD302, CD44, CD63, CD99, CDC42EP3, CDC50B, CDH13, CDK2AP1, CDK2AP2, CDO1, CDR2, CDV3, CEACAM1, CEBPB, CEMIP2, CFI, CFL1, CGGBP1, CHAC1, CHD1, CHD7, CIRBP, CITED1, CKB, CKS1B, CLCA1, CLCN3, CLDN3, CLDN4, CLDN7, CLDND1, CLU, CMTM8, CNN1, CNPY2, COL14A1, COL16A1, COL17A1, COL18A1, COL4A1, COL4A2, COL4A5, COL5A2, COL7A1, COL9A2, COMT, COTL1, COX5A, COX6A1, COX6C, COX8A, CPM, CRABP2, CRB3, CREM, CRIP1, CRIP2, CRISPLD2, CRYAB, CSN2, CSRP1, CST3, CTNNAL1, CTSD, CTSE, CTSZ, CX3CL1, CXCL14, CXCL3, DAAM1, DAD1, DAG1, DCLK1, DCTN3, DDIT3, DDIT4, DDOST, DDT, DEK, DENND2C, DEXI, DHRS4, DKK3, DLK2, DLL1, DNAJA1, DNPH1, DPEP1, DSC3, DSP, DST, DSTN, DUSP14, DUSP22, DUSP6, DUSP7, ECHDC1, ECI1, EFHD2, EFNB2, EGFL8, EHD4, EHF, EID1, EIF2S2, ELF3, EMP1, ENC1, ENO1, EPB41L2, EPCAM, EPS15, ERBB3, ERRFI1, ETHE1, ETS2, ETV5, EVA1C, EXOSC5, EZR, F3, FAM110A, FASN, FAT1, FBLIM1, FBLN2, FBXL22, FBXO11, FCGBP, FDPS, FERMT2, FGFRL1, FGG, FHOD3, FJX1, FKBP4, FKBP9, FLNA, FMOD, FOS, FOXN3, FOXP1, FRK, FRMD4B, FRMD6, FST, FSTL1, FTH1, FUCA1, FURIN, FYN, GABARAP, GADD45A, GALNT18, GAPDH, GAS6, GATA3, GATD3, GDF15, GEM, GFUS, GJA1, GLS, GNG13, GNL3, GOLIM4, GOLM2, GP2, GPATCH4, GPC1, GPC4, GPM6B, GPSM3, GPX2, GPX8, GSS, GSTA4, GSTO1, GSTP1, H3-3B, H4C2, HACD1, HAS2, HDGFL3, HEPACAM2, HERPUD1, HIF1A, HIGD2A, HINT2, HK2, HMGB2, HMGN2, HMOX1, HNRNPD, HOPX, HPGD, HS3ST1, HS6ST1, HSP90AA1, HSP90AB1, HSPA13, HSPA1B, HSPA2, HSPA8, HSPB1, HSPD1, HSPH1, HTRA1, IAH1, ICAM1, ID3, ID4, IFITM1, IFRD1, IGFBP2, IGFBP4, IGFBP7, IL17B, IL18, IL33, IL4R, IL6R, ILK, INSIG1, IQGAP2, IRS2, IRX3, IRX5, ISCA1, ISG20, ITGA1, ITGA6, ITGB1, ITGB6, ITM2B, IVD, JAG2, JAM3, JDP2, JUN, JUNB, JUND, KANK1, KDM5B, KIF5B, KITLG, KLF4, KLF6, KLHL21, KLHL29, KRT14, KRT15, KRT17, KRT18, KRT23, KRT5, KRT7, KRT8, LALBA, LAMB1, LAMB3, LAMC1, LAMC2, LBP, LDHA, LGALS1, LGALS7, LGMN, LHFPL6, LIMA1, LMNA, LMO1, LMO4, LMOD1, LPIN2, LPL, LRRC8C, LRRC8D, LSR, LTBP2, LTBP4, LUZP1, LY6E, LYPD3, MACF1, MAFF, MAGED2, MAN2A1, MAN2B1, MANF, MAP1B, MAPKAPK2, MBNL2, MDFIC, MDK, MDM2, METTL9, MGST3, MIA, MIEN1, MLF1, MME, MMP2, MPRIP, MPZL2, MRPL23, MRPS24, MRPS33, MSLN, MSN, MSRB3, MT2A, MTHFD2, MUSTN1, MYB, MYC, MYH11, MYL6, MYL9, MYLK, NARS1, NASP, NAV2, NAXD, NCOA7, NDRG1, NDRG2, NDUFA11, NECTIN1, NEDD4, NEDD9, NEXMIF, NEXN, NFE2L2, NFKB1, NIBAN1, NIPSNAP3B, NNAT, NOCT, NPDC1, NPTN, NR4A1, NR4A2, NRG1, NRTN, NT5E, NTAN1, NUCLEOLIN, NUDT4, OAF, OAT, OSMR, P2RX4, PABPN1, PAK1, PALM2AKAP2, PAPSS1, PARK7, PAWR, PCP4, PDCL3, PDGFA, PDIA3, PDLIM3, PDLIM4, PDLIM7, PDPN, PDZK1IP1, PEBP1, PELO, PERP, PFDN5, PFKP, PGAM1, PHB1, PHLDA1, PHLDA3, PIGX, PIK3CA, PKIB, PLA2G12A, PLAAT3, PLAC8, PLAGL1, PLAT, PLAU, PLEC, PLEKHB1, PLET1, PLK2, PLOD1, PLPP1, PLPP3, PLS3, PLTP, PLXDC2, PMEPA1, PNISR, PNP, PNRC1, POLR1F, POSTN, PPFIBP1, PPIA, PPP1R12A, PPP1R12C, PPP1R14A, PPP1R14B, PPP1R1A, PRAG1, PRDX1, PRDX2, PRDX3, PRDX6, PRELP, PRLR, PRNP, PROCR, PROM1, PRR7, PRSS22, PSAP, PSMB9, PSME2, PTGES, PTMS, PTN, PTPRZ1, PXDC1, QSOX1, RAB11FIP1, RAB17, RAB21, RAB25, RAB5IF, RAB8B, RASAL2, RASL10A, RASL11A, RBP1, RBP7, RBPMS, RELN, REM2, RFLNB, RHEB, RHOC, RHOJ, RHOV, RNASET2, RND3, ROCK1, RPL18, RPL22L1, RPLP1, RPS6KA1, RRAGA, RRAS, RSPO3, RSRP1, RTN4, RUNX1, S100A10, S100A6, SAMD4A, SCARA3, SCD5, SCG5, SDC1, SDF2, SDF2L1, SDF4, SEC61B, SEMA5A, SERINC2, SERINC5, SERPINB9, SERPINE1, SERPINH1, SERTAD4, SESN2, SFR1, SFRP1, SH3GLB1, SHROOM3, SLC25A39, SLC25A4, SLC2A1, SLC38A2, SLC3A2, SLC66A2, SLC6A14, SLC7A1, SLC7A11, SLC7A5, SMAGP, SMAP1, SMARCA2, SMIM22, SMIM3, SMS, SMTN, SNAI2, SNCG, SNX18, SOCS5, SPARC, SPHK1, SPINK8, SPINT1, SPINT2, SPRY1, SPTLC1, SREBF1, SSR2, SSR4, ST14, STC2, STMN1, STOM, SUCO, SVIL, TACC1, TACSTD2, TAF10, TAGLN, TAX1BP1, TECR, TES, TF, TFAP2B, TFAP2C, TGFB1I1, TGFBR3, TGM2, THBS1, TIFA, TIMM13, TIMM8B, TIMP2, TIMP3, TINAGL1, TIPARP, TKT, TLN1, TLN2, TM4SF1, TMED10, TMED3, TMED9, TMEM150C, TMEM176A, TMEM179B, TMEM208, TMEM47, TMEM51, TMEM59, TMSB10, TMSB4X, TNFRSF11A, TNFRSF1A, TNFRSF21, TNFSF10, TNS3, TOMM20, TOP1, TOR1AIP1, TOR1AIP2, TP53, TPBG, TPH1, TPM1, TPM2, TRAPPC6A, TRIB3, TRIM29, TRPS1, TSPAN2, TSPO, TST, TUBA1A, TUBA1B, TUBB, TUBB6, TXNDC17, TXNIP, TXNRD1, U2AF1, UAP1, UBE2S, UCP2, UGDH, UGT1A1, UPK1B, VAV3, VCAN, VCL, VEGFA, VIM, VMP1, VPS13C, VWA1, WEE1, WFDC2, WNT4, WSB1, YBX1, YWHAE, ZBTB20, ZFAND2A, ZFP36, ZFP36L2, ZFP91, ZWINT
